Paper: PMC10068451
Gene lists read by software from the paper's tables and supplementary files (Rummagene). Names were converted to human gene symbols, whatever the organism studied; row order is not kept.

Column: ccr-22-2747_supplementary_table_s3_suppts3.xlsx-Sheet1-Gene_refGene
Caption: Whole exome sequencing showing mutational status in the parental HN30-P versus HN30-R8 cisplatin resistant cell lines  Click here for additional data file
Genes (188): ABCC11, ADGRE1, AHNAK, AHSG, AJM1, ALOXE3, ANK3, ANKS1B, ARAP1, ARGFX, ARHGEF25, ARID2, ARMC12, ARMCX4, ASTN1, ATXN2L, AXIN1, BOD1L1, C16orf89, C1orf141, CACNA1F, CACNA1S, CBY2, CCNC, CEACAM5, CFAP46, CFHR5, CHRM3, CHTF18, CLEC14A, CLEC4F, CLSTN3, CMTM4, COL12A1, COL15A1, COL2A1, COL4A3, CRYBG2, CSNK1G2, DAPL1, DDX60L, DNAH3, DNAH9, DNAJC14, DTNA, DYNC1LI2, EIF3G, EIF4G2, ELOVL3, EMC10, EXOSC5, F5, FAM227B, FCRL4, FGD2, FLNB, FREM3, FSCB, FTMT, FZD4, GABRA6, GOPC, GPR162, GTF3C1, HIVEP2, HK1, HKDC1, HTR1A, IBTK, IFI30, IL17RC, IL9, ITPR1, JAML, KCNK3, KCNMA1, KCNU1, KEAP1, KIAA1217, KIF13A, KIF24, KL, L3MBTL4, LRRC58, LRRIQ3, LRRN2, LTBP4, MAGEC1, MAP3K9, MAPK6, MCM8, MEF2B, MERTK, MLPH, MMP10, MN1, MPZL1, MROH7, MUC17, MYH13, MYH2, MYO5A, MYOM1, NALCN, NLRP5, NOL4, NUPR1, NYNRIN, ODAD3, OR14A16, OR4K14, OR52E4, OR5H2, P2RX1, PCDH12, PCDHB16, PCDHGA11, PDCD11, PGD, PHGDH, PHLPP1, PKHD1, PLCE1, PPP1R9A, PRKACB, PRKD1, PRMT2, PRMT7, PRPSAP2, PTPN14, RABGAP1, RASD1, RASL11B, RASSF8, REPS1, RGR, SACK1C, SACS, SARS2, SBSN, SCNN1G, SEMA6C, SERPING1, SFSWAP, SFTPB, SGSM1, SH3D19, SLC22A17, SLC25A32, SLC25A53, SLC26A8, SLC38A10, SLC39A8, SLC5A1, SLC5A5, SLITRK1, SOS2, SPATS1, STX6, SVOPL, SYT15, SYT7, TACC2, TCOF1, TENM3, TEX14, TIPE1, TMEM217, TMPRSS9, TNFRSF8, TRIM37, TSNAXIP1, TTC28, TTLL10, TTN, UTP11, VAV1, VWF, XIRP1, ZBTB16, ZBTB5, ZDHHC17, ZFAND4, ZFP69, ZNF135, ZNF599, ZNF74, ZNF784
